Source: Rummagene, which extracts columns of genes from supplementary tables. Genes are given as human symbols even where the study used another organism, and not in the table's order.

Genes (423): PRDX1, GAPDH, PARP1, NIPSNAP2, ADSS2, FARSB, EIF5, TUBB, RPS4X, API5, PNN, TUBA1A, RPL18, SF3B3, RAD21, ATP1A3, SORD, CAD, RPL30, XRCC6, PRKDC, DNAJC7, RPL7, MYH9, RPA2, PSPC1, LUC7L2, SLC22A11, LGALS8, PYCR1, FKBP4, TIA1, PRSS3, CBR1, H2BC11, RPL10, PRSS1, HSPA1A, STRAP, PTBP3, IDH3A, HSPA8, SNRPE, CKMT1A, HNRNPA0, SNRPD2, LARS1, RPL11, TRIM28, PAICS, TMED10, PSME3, RPS6, NDUFA9, KHDRBS1, PHKA1, EIF3A, PCBP2, MCM3, CCDC81, ECHS1, RPS9, EXOSC7, WRNIP1, SUPT5H, C1QBP, EFTUD2, MCM7, EIF2S3, MTREX, UBE2M, CCT6A, H2BC13, ACTR1A, RPS3, U2AF1, H2BC17, HNRNPR, HNRNPK, SLC25A3, RPL19, HDAC2, SNRPB2, SUPT16H, RPL12, PDIA3, RPL5, RACK1, PRDX2, TNPO1, HNRNPH3, KPNB1, PPID, ATP1A1, HNRNPM, SSB, RPS25, UBA2, PCDH17, LRPPRC, HNRNPF, RPS26, CPSF7, RPS8, ATP5F1B, PSMD1, EPRS1, DHX9, SART3, EIF4A3, ANP32E, NPM1, LDHA, VIM, RPS16, H1-2, CSDE1, EIF5A, RPL31, AQR, EIF4A1, SFPQ, RPL13A, RPL18A, PCNA, SMC1A, HSPD1, RPL9, RPS11, DPM1, RPL8, AIMP1, H3C15, NONO, RPS13, CKB, KPNA2, HNRNPH2, PCBP1, RPL6, HNRNPD, RPS24, PPIH, SNRPD1, RPL32, SRRT, PHB2, YWHAE, ANAPC7, EEF1A1, PPIA, TCP1, MAPKBP1, EIF3D, H3-7, RAN, SRSF1, FEN1, TOMM22, IQGAP1, SLC25A5, RPL10A, RPS15A, ALDH2, ANXA2, XRCC5, SRSF6, NUCLEOLIN, RPS23, H4C1, NME2, RPL38, TUBAL3, CCT4, RUVBL1, RPS3A, RPL7A, DIS3, HNRNPA1, CCT3, RPL13, RCC1, CNP, CSNK2B, ACAT2, RTCB, CCT7, PDHB, PRDX3, RPL28, NTPCR, AHCY, TARDBP, ECPAS, PKM, COPA, PGD, CPNE1, H2BC5, RPSA, TUBB2A, HNRNPA2B1, NSUN2, EIF2S1, ACTA1, RPLP0, RPS18, RPL4, TUBB3, KHSRP, IGF2BP1, CHD4, RPS5, SNRPA, LRRC59, SMC3, RNASEH1, SYNCRIP, RPL3, RPL27, SRPRB, EIF3M, PRKAG1, H3-3A, EIF3E, WDR36, GTF2I, ACTB, GCN1, ATAD3A, NOP2, RPL34, PTBP1, ATP5F1C, KIF5B, TOP2A, DYNC1H1, ETFA, MCM4, ACTA2, RFC4, HSD17B10, PYCR2, CDC5L, RPL14, SND1, ACLY, DEK, SNRPA1, CCAR2, RBMX, RALY, H2AZ2, RPL27A, RPL15, RFC3, ABCB10, RPL23A, RPS15, USP5, HSPA4, SERBP1, EIF5B, NOP58, TUBA1C, LIG3, GOT2, H2BC12, VPS35, TUFM, DDX5, PUF60, MSH6, EIF3B, RPS17, ADSL, ATP5F1A, MATR3, H2AC20, ACP1, EXOSC5, ACADM, SSBP1, IPO5, TRA2B, PHGDH, CASP3, DAP3, DNAJA2, ABCE1, UBA1, SSRP1, DDX1, CLTC, NACA, HSPA1B, SEC63, SLC25A10, DDX23, MCM5, CDK1, HMGB1, TAS1R2, LDHB, SFXN1, CAND1, DDX39A, HNRNPH1, HDHD5, EEF1G, ALDOA, EIF3G, HNRNPAB, TUBB4B, SNRNP200, MAGOH, IRS4, MSH2, RPL21, GSTP1, PSMC3, HSP90AA1, RPS7, NAA15, SLC25A6, HCFC1, RCC2, H2AC4, CKAP5, TUBA1B, CUL1, RPS20, CTBP1, HSD17B12, ILF2, PRPF8, RFC5, PSMC5, SMU1, NUDT21, EIF3C, TIAL1, PSMD7, FBL, MDH2, AARS1, RFC2, PDIA6, RPL22, ESD, SRRM2, PPP1CA, CCT2, EXOSC10, DHX15, CSE1L, PGK1, CLIC1, RPS2, EIF3F, PRMT1, RPL24, H2AC12, PFN1, MACROH2A2, ZNF326, DDX21, DRG1, RAB1B, EIF2S2, DDX17, TLN1, FASN, HNRNPL, RUVBL2, MCM6, MEIS3, EEF2, HSD17B4, C16orf96, PHB1, MYH11, THOC2, RPL23, SNRPB, PDHA1, AKR1B1, SLC25A11, ELAVL1, RPS14, ENO1, MAT2B, H3C1, PSMA6, COPS4, PA2G4, TIMM44, HNRNPU, DLD, HNRNPC, ABCF1, XPO1, PRPS1, RPS10, ACAT1, HSP90AB1, DHX30, DDX6, CCT8, SF3B1, MTHFD1, OLA1, UBC, MACROH2A1, PSMD3, U2AF2, PRPF19, ILF3, ATP5PB, CCT5, RPL35, HIBADH, FUBP3
Column: 41375_2022_1708_MOESM5_ESM.xlsx-Table_S1-Supplementary_Table_S1_R-loop_interactome_proteins_from_R-loop_IP
Caption: Given this, we immunoprecipitated R-loops from HEK293FT cells expressing Myc-tagged RNase H**1**  Supplementary Table S1

Paper: PMC9613458
